Paper: PMC8991257
Gene lists read by software from the paper's tables and supplementary files (Rummagene). Names were converted to human gene symbols, whatever the organism studied; row order is not kept.

Column: 41420_2022_976_MOESM8_ESM.docx-0-Entrez_gene
Caption: Supplementary Table 1
Genes (8): DDIT3, EIF2AK3, GAPDH, HSPA5, MAP3K5, MOXD1, RGS1, TRAF2
